Paper: PMC9621442
Gene lists read by software from the paper's tables and supplementary files (Rummagene). Names were converted to human gene symbols, whatever the organism studied; row order is not kept.

Column: pone.0276004.s007.xlsx-Sheet1-Unnamed_14
Caption: found with 144 higher expressed in kids and 184 higher in adults (Fig 2A, **S4 File**)  Differentially expressed goat annotated mRNAs.(XLSX)  Click here for additional data file
Genes (279): ABCC5, ACSM1, ACSM3, ACSM5, ADAMTS2, ADAMTS5, ADAMTS9, ADAMTSL3, ADAMTSL5, ADCY1, ADCY6, ALDH2, ANKRD33B, ANKRD34B, ARHGAP20, ARID5A, ARMC6, ARRDC4, ATP2B2, ATP6V1C2, AVEN, BCHE, BGN, BMF, BTG2, C1QA, C1QTNF6, CAMK2A, CAPN6, CARNMT1, CCDC146, CCDC88C, CCND1, CD320, CDC34, CDH11, CDHR3, CFAP52, CHCHD10, CHN2, CHPT1, CHRND, CHST1, CILP, CITED1, CKMT2, CLCN4, CLEC7A, CMKLR2, CNRIP1, CNTFR, COL14A1, COL1A1, COL1A2, COL3A1, COPG2, COQ10B, COQ7, CPT1A, CREM, CRY2, CSF1R, CTSH, CTSS, DDAH1, DDC, DDX59, DGAT2, DGKK, DHCR24, DHRS7C, DKK2, DLK1, DNAH8, DNAJC28, DPP4, DRC11, DUSP8, EGFL7, EGR1, EHBP1L1, ELL2, ELMOD1, ELN, ELOVL6, EML1, EPM2A, ESR1, ESRRA, ETNPPL, F13A1, FAM13C, FASN, FBXO15, FBXW5, FCGRT, FOSL1, GADL1, GALNT15, GAMT, GDAP1, GFPT2, GLP2R, GMPR, GPI, GPT, GRIA2, HCN1, HHATL, HMOX1, HOXA13, HOXA4, HS3ST2, IGF1, IGF2, IL6, INSC, IRX3, IRX5, JOSD1, JSRP1, JUNB, KCNJ12, KCNJ3, KCNT1, KDELR3, KIF17, KIF18B, KIF21A, KLHL34, KMT5A, KRT8, KYAT1, LAMA2, LDLR, LGI2, LGI3, LIMS1, LINGO1, LPCAT3, LRRC15, LRRC17, LRRC20, LVRN, MACC1, MAFA, MASP1, MATN2, MB, MBD3, MIA2, MICALL1, MID1IP1, MINAR2, MMP14, MMRN1, MPC2, MPZ, MRC1, MRLN, MSS51, MX2, MYF6, MYL10, MYL3, MYLK4, NABP1, NAPEPLD, NCAPG, NDUFAF2, NDUFS6, NIM1K, NMNAT1, NMT2, NQO1, NR4A2, NRK, NT5DC2, OLFML1, OLFML2A, OSGEPL1, PACRG, PADI2, PARVB, PAX3, PCDH7, PCP4L1, PDE4A, PDHA1, PDLIM7, PEG10, PFKFB3, PGAM2, PGK1, PI15, PITX2, PKDCC, PKM, PLA2G7, PLEK, PLP1, PLXNA4, POSTN, PPP1R3B, PRDX2, PRKCZ, PROS1, PROSER2, PWWP3B, RAB3IL1, RALGPS2, RAVER2, RCAN1, REEP1, RFTN2, RGS2, RILPL2, RIMKLA, RNF149, S100A1, S100A13, SALL4, SBK2, SBK3, SCD, SCPEP1, SEL1L2, SEL1L3, SELENOW, SEMA3A, SEMA4D, SFRP2, SH2D3C, SHISA2, SHISA4, SIK1, SIM2, SKAP2, SLC19A3, SLC37A4, SLC4A4, SLC9A2, SMPD3, SOX4, SPAG7, SPINT2, SPOCK1, SPP1, SQLE, STAP2, STMN2, TENM4, TENT5A, TFRC, TGFBI, TGFBR3, THAP7, THRB, THRSP, TIAM1, TIMM21, TLR9, TMEM143, TMEM233, TMEM255A, TMEM88, TMIE, TMT1B, TP53INP2, TSPAN12, UGT8, UNC5D, VMO1, VSTM2L, VWA5A, XG, ZFP36, ZNF385A, ZNRF1
